Gene lists read by software from the paper's tables and supplementary files (Rummagene). Names were converted to human gene symbols, whatever the organism studied; row order is not kept.

Genes (94): ABCB9, ACOT9, ANKRD22, APOL6, ARFGEF2, ATF5, BATF2, BST2, CMPK2, CNOT8, DDX60, DDX60L, DHX58, DNAJB12, EIF2AK2, EPSTI1, ERAP2, FEZ2, FFAR2, GBP1, GBP4, GBP5, GEMIN8, GLB1L, GLRX, HERC5, HERC6, HES4, HSH2D, IFI16, IFI35, IFI44, IFI44L, IFI6, IFIH1, IFIT1, IFIT2, IFIT3, IFIT5, IFITM1, IFITM3, IRF1, IRF7, ISG15, LACTB, LY6E, LYSMD2, MICB, MRPL30, MT2A, MX1, NCOA7, NEURL3, NPFFR1, NT5C3A, NUB1, OAS2, OAS3, OASL, PARP12, PARP15, PARP9, PLSCR1, PML, PRELID2, PSMB9, RBBP6, REC8, RIGI, RNF213, RSAD2, SAMD9, SAMD9L, SAMHD1, SCARB2, SERPING1, SP110, SPTA1, STAT1, STAT2, TAGAP, TAP1, TMEM123, TNFSF10, TNFSF13B, TRAFD1, TRAPPC13, TRIM21, TRIM22, UBE2L6, XAF1, XRN1, ZBP1, ZNFX1
Column: mmc2.xlsx-1J-Gene_Sets-HTNEUTRO2_z

Genes (87): AKNA, ALAD, ALPL, AMPD2, ARHGEF40, BACE1, BMAL1, BTN3A1, CAPN15, CASC3, CASS4, CCR4, CD302, CDC42EP2, CENPF, CFD, COL18A1, CPPED1, CXCR2, CYBRD1, CYTH4, DHRS12, DPYSL5, EGLN1, EIF1AY, FOXN3, FRAT2, FRY, GKAP1, GLT1D1, GNG10, HLA-DQB1, IDS, INKA2, ITM2B, ITPK1, JAML, JMJD1C, KIAA2013, KLRG1, KRT23, LARP1B, LRRC4, MICAL2, MPPE1, MPZL1, MYO1F, NCAM1, NCOA4, NDE1, NIBAN1, NSFL1C, NUDT16, OAZ2, PECAM1, PIGX, POLB, PPIA, PPM1F, PTPRC, R3HDM4, RALBP1, RASSF3, RUNX2, SDE2, SELPLG, SH2B2, SLC8A1, SNUPN, SNX6, SPATA13, ST3GAL1, ST3GAL4, ST8SIA4, STIM1, TAGLN2, THG1L, TLR1, TNRC6B, TPR, TSC22D3, TUBA1B, TXNIP, VMP1, VPS35, ZC3H7B, ZNF236
Column: mmc2.xlsx-1J-Gene_Sets-HTNEUTRO3_z

Genes (77): ADGRE2, ARHGAP18, ARL6IP5, ARRB1, ATP1A1, ATP1B3, BIRC3, BRDT, CALHM6, CAND1, CCL4L2, CD69, CD74, CDC42EP3, CEBPB, CLEC4A, CLEC7A, CMTM6, CTSC, CYBB, DDX3Y, DNAJC24, EHD1, EIF4A3, EPHA1, ETV5, FCGR2B, GREM1, GZF1, HDGF, HIC1, HLA-DRA, HLA-DRB1, HYCC1, IL1B, IL1RAP, IRF2BP2, ISG20L2, ITGAX, IVNS1ABP, JUNB, KMT5A, LCP2, LST1, LTBR, MEF2C, MPEG1, NFKBIA, NFKBIE, NGLY1, NR4A2, PPIF, PPT1, PYCR2, RBM3, RHOH, RNASEH2B, RNF141, ROBO1, RPS15, SBDS, SCARF1, SERPINB9, SIGLEC10, SLC7A5, SPAG9, SPIDR, SPP1, SPRTN, SUN2, TMEM209, TNFAIP3, TRAF3IP2, TSLIG1, TUFM, UBE2W, USP36
Column: mmc2.xlsx-1J-Gene_Sets-HTNEUTRO4_z

Genes (93): ACVR1B, AMDHD2, ANKRD12, APLP2, ATP6AP1, ATP6V1C1, ATP6V1F, ATP6V1G1, BNIP3L, BRI3, CAST, CCDC93, CCL2, CCL20, CCL3, CD48, CD83, CDCP1, CNST, CORO1C, CSF1, CSTB, DARS1, DENND5A, DNAJB1, FKBP15, FNDC3A, FNIP2, GABARAPL2, GBE1, GLMP, GNPDA1, GPR84, GSTO1, HMOX1, HSPA1A, ID2, IL3RA, IRAK1, IRAK2, JUN, KCNAB2, KLHDC8B, KRCC1, LGALS3, LYSET, MAPK6, MFSD2A, MGAT1, MGLL, MIF, MT1G, NPC1, NPL, OSTM1, OTOA, PDXK, PHLDA1, PI3, PKM, PLEKHB2, PLPP3, RALGDS, RHEB, RMND5A, RPS28, RRAGD, SEC22B, SGSH, SLC11A2, SLC43A3, SLPI, SNAPC1, SPINK1, SPRING1, SSR2, STRBP, TBC1D7, TGM2, TGM3, TMED10, TNFSF15, TPI1, TPRA1, TRIM33, TRPM2, TXN, UQCRC2, USF2, VPS18, YBX1, ZNF316, ZNF438
Column: mmc2.xlsx-1J-Gene_Sets-HTNEUTRO5_z

Genes (47): ACTG1, ADAM19, ADD3, APMAP, ARG1, BMX, CAMP, CAPG, CEBPA, CITED4, CKAP4, CLC, CLEC4D, CTSD, CYBB, CYFIP2, EMB, FCN1, FHIP1B, FOLR3, FRMD4B, GAPDH, GAPT, GRN, MARCHF7, MMP9, NLRC5, OSBPL1A, PADI4, PGD, PGLYRP1, PKM, PLBD1, PLEC, PLP2, RBM38, RFLNB, S100A12, S100A8, S100A9, SAMSN1, SAP30, TOB1, TP53I11, TSPO, TXN, VCL
Column: mmc2.xlsx-1J-Gene_Sets-HBNEUTRO1_z

Genes (48): APOL2, APOL6, CASP5, CMPK2, DDX60, EPSTI1, GBP1, GBP5, HERC5, IFI16, IFI44, IFI44L, IFI6, IFIH1, IFIT1, IFIT2, IFIT3, IFIT5, IFITM3, IRF7, ISG15, LY6E, MT2A, MX1, MX2, NUB1, OAS1, OAS2, OASL, PARP12, PARP14, PARP9, RIGI, RNF213, RSAD2, SAMD9L, SAMHD1, SERPING1, SIGLEC8, STAT1, STAT2, TNFAIP6, TNFSF13B, TRIM22, UBE2L6, XAF1, ZC3HAV1, ZCCHC2
Column: mmc2.xlsx-1J-Gene_Sets-HBNEUTRO2_z

Genes (30): ABAT, ATRAID, AURKAIP1, CCDC71L, CCM2, COQ7, CSNK1D, GLYR1, IL4R, JAML, KDM6A, KLF2, LAMP1, MCTP2, NDEL1, NEK6, NFE2, NPL, OGFOD2, PICALM, PRKDC, RCBTB2, RNF146, RNF166, SNRPB, SPATA13, STUB1, TIMP1, TLR4, TMEM205
Column: mmc2.xlsx-1J-Gene_Sets-HBNEUTRO3_z

Genes (31): AMPD2, ANAPC13, ARHGDIB, CALHM6, CIB1, CPPED1, CSNK1G2, FGR, GLT1D1, GPCPD1, HNRNPC, IRAG2, LAPTM5, MAK, MYADM, NCOA4, PITPNA, PNRC1, RAB31, RFX2, RIPOR2, RNASET2, SLC20A1, SPOCK2, TAGLN2, TSC22D3, TSPAN2, TXNDC12, UBE2J1, VMP1, ZNF487
Column: mmc2.xlsx-1J-Gene_Sets-HBNEUTRO4_z

Genes (39): ACRBP, ACSM2A, ADSL, ANKS4B, ARID4B, C2orf15, CACNB3, CLU, ENKD1, F13A1, FHL1, HSH2D, ITGA2B, MPIG6B, NAP1L1, NAPG, NRGN, P3H1, PCSK7, PF4, PPBP, PRKAR2B, PTCRA, PTMA, SELENOI, SERPINE2, SLAMF6, SLC35E3, SMG1, SPARC, THBD, TIE1, UBR7, VMA12, YIPF4, ZFP82, ZNF101, ZNF26, ZNF785
Column: mmc2.xlsx-1J-Gene_Sets-HBNEUTRO5_z

Genes (34): ADRA1A, ANXA8L1, CELF4, CYP4F12, EMX2, ENPEP, EPG5, F7, GRAMD1B, HMBOX1, HOXB13, LSAMP, MC2R, MECOM, MED20, NAV3, NHERF2, OR51I2, PDE10A, PITPNM3, PLEKHA4, PLEKHA6, PPP2R2C, RREB1, SLC27A1, SLC2A11, SLC39A8, SOST, TCF4, TNFRSF13B, UNC13A, WSCD2, YJEFN3, ZNF589
Column: mmc2.xlsx-1J-Gene_Sets-HBNEUTRO6_z

Genes (96): ADGRE3, AIF1, ALDH1A2, AMPD2, ARHGDIB, ARHGEF40, BTG2, C5AR1, CASS4, CEBPB, CEBPD, CFD, CHI3L1, CLEC7A, CMTM2, CPPED1, CSF3R, CSRNP1, CTSS, CXCL8, CXCR2, CXCR4, DAZAP2, DDIT3, DPEP2, DUSP1, EGR1, EIF1, EPHB1, FOS, FPR1, FTH1, FTL, G0S2, GLUL, GNAI2, HCLS1, HLA-C, ICAM3, IDS, IER2, IGF2R, INKA2, ITM2B, JAML, JUNB, JUND, LITAF, LST1, MBOAT7, MBP, MCL1, MIDN, MKNK2, MT-ATP6, MT-CYB, MT-ND1, MT-ND2, MT-ND3, MT-ND4, MT-ND4L, MT-ND5, MYO1F, NAMPT, NCOA4, NIBAN1, OAZ2, P2RY13, PBXIP1, PDE4B, PECAM1, PHOSPHO1, PI3, PLAUR, PTAFR, PTGS2, PTPRC, RGS2, RHOB, RIPOR2, RNF149, SEC14L1, SGK1, SIGLEC10, SMAP2, SOD2, SORL1, SRGN, TAGLN2, TNFAIP2, TREM1, TSC22D3, VMP1, YPEL3, ZFP36, ZFP36L1
Column: mmc2.xlsx-1J-Gene_Sets-SCHULTE0_z

Genes (99): APOL1, APOL6, BST2, C3AR1, CARD16, CCR1, CD177, CDK5RAP2, CLEC4D, CMPK2, CST7, DDX60, DDX60L, EIF2AK2, EPSTI1, FBXO39, FCER1G, FCGR1A, FFAR2, GALM, GBP1, GBP3, GBP4, GBP5, GLRX, H2AC6, H2BC5, HELZ2, HERC5, IFI16, IFI35, IFI44, IFI44L, IFI6, IFIH1, IFIT1, IFIT2, IFIT3, IFIT5, IFITM1, IFITM3, IL1RN, IRF7, ISG15, JUN, KLF4, LAP3, LMNB1, LY6E, LY96, MT2A, MX1, MX2, MYL12A, NBN, NFKBIA, NMI, NT5C3A, OAS1, OAS2, OAS3, OASL, PARP14, PARP9, PHF11, PLAC8, PLSCR1, PML, RIGI, RNF213, RPL28, RSAD2, SAMD9, SAMD9L, SAMHD1, SERPING1, SHFL, SHISA5, SIGLEC1, SLFN5, SP100, SP110, SPATS2L, STAT1, STAT2, TAP1, TMEM123, TMSB10, TNFAIP3, TNFAIP6, TNFSF10, TNFSF13B, TRIM22, TRIM38, UBE2L6, XAF1, ZBP1, ZCCHC2, ZDHHC19
Column: mmc2.xlsx-1J-Gene_Sets-SCHULTE1_z

Genes (98): ACSL4, ACTB, ADAM19, ADD3, AGFG1, ALOX5AP, ALPL, ANKRD34B, ANPEP, APLP2, APMAP, ARG1, ATP11B, CAB39, CAP1, CD177, CD44, CDC42EP3, CKAP4, CLEC4D, CORO1A, CR1, CSGALNACT2, CST7, CTSH, DYSF, EMB, ENO1, F5, FCN1, FKBP5, FURIN, GADD45A, GAPDH, GNG2, GRN, GYG1, HBA1, HBA2, HBB, HIP1, HK3, HMGB2, HSPA1A, IFNGR1, IL1R2, IRAK3, IRS2, ITGAM, ITGB2, LGALS1, LILRA6, MAP4K4, MCEMP1, MEGF9, METTL9, MGAM, MMP9, MPP1, MS4A6A, MYH9, NQO2, PADI4, PFKFB2, PFKFB3, PGD, PKM, PLBD1, PLP2, PXK, PYGL, QPCT, RAB27A, RFLNB, RNF10, RNF141, RPS6KA3, RTN3, RXRA, S100A12, S100A4, S100A6, S100A8, S100A9, S100P, SAMSN1, SIGLEC9, SLC2A3, SNX3, STAT5B, TBC1D14, TKT, TMX4, TSPO, UPP1, VIM, VNN2, ZDHHC20
Column: mmc2.xlsx-1J-Gene_Sets-SCHULTE2_z

Genes (95): ABTB1, ACTB, ADAM19, ADD3, ALDOA, ALOX5AP, ANPEP, APMAP, ATP5F1E, CAP1, CDA, CFD, CFL1, CLEC4E, CMTM2, CNN2, CRISPLD2, CST7, CSTA, CTSS, CYP4F3, DAPK2, DYSF, EGR1, ENTPD1, FCN1, FOS, FTL, GAPDH, GCA, GLIPR1, GNG2, GRN, HCLS1, HMGB2, HSPA1A, ICAM3, IL1R2, IRS2, ITGAM, ITGB2, JUNB, KLF6, LCP1, LSP1, LYZ, MAP4K4, MEGF9, MGAM, MME, MMP9, MT-CO3, MYH9, MYL6, NCF4, OAZ1, ORM1, PADI4, PFN1, PGD, PGLYRP1, PLBD1, PLP2, PNPLA2, PPP2R5A, PSAP, PYGL, QPCT, RAB27A, RBP7, RFLNB, RTN3, S100A12, S100A4, S100A6, S100A8, S100A9, S100P, SH3BGRL3, SLC2A3, SLC37A3, SRGN, STK17B, TKT, TMSB4X, TOB1, TP53I11, TRIB1, TSPO, TUBA4A, TXN, USP10, VIM, VNN2, YWHAB
Column: mmc2.xlsx-1J-Gene_Sets-SCHULTE3_z

Genes (91): ANKRD44, ARHGAP15, ARHGAP26, ARL15, ATG7, ATP2B1, ATXN1, BCAS3, CAMK1D, CELF2, CHST11, COP1, CPQ, CSF3R, CYRIB, DIP2B, DOCK2, DOCK4, DOCK5, DOCK8, ELF2, ELMO1, EPHB1, FCHSD2, FNDC3B, FRY, GAB2, IGF1R, IL1R1, IL1RAP, JARID2, KIAA0825, KMT2C, LIMK2, LPP, LYN, MAML2, MAML3, MED13L, MT-ATP6, MT-CYB, MT-ND1, MT-ND2, MT-ND3, MT-ND4, MYO1F, NAMPT, NCOA1, NEDD9, NFAT5, NLRP1, NUMB, PAN3, PDE3B, PELI1, PICALM, PKN2, PLXDC2, PPCDC, PPP1R12B, PRKCB, PTPRJ, RAP1GAP2, RAPGEF2, RBM47, RICTOR, RNF149, RPS6KA5, SBF2, SCLT1, SIK3, SIPA1L1, SLC12A6, SLC8A1, SLCO3A1, SMCHD1, SORL1, SPAG9, SRPK2, SSH2, STK10, TBL1X, TBXAS1, TMCC1, TNRC6B, USP15, USP32, VMP1, XPO6, ZFAND3, ZSWIM6
Column: mmc2.xlsx-1J-Gene_Sets-SCHULTE4_z

Genes (11): CPPED1, HBA1, HBA2, HBB, NCOA4, RGS2, RPL21, RPS12, SEC14L1, UBA52, YBX1
Column: mmc2.xlsx-1J-Gene_Sets-SCHULTE5_z

Genes (98): ABCA13, ACTG1, ADSS2, ANP32B, ANXA1, ANXA3, APMAP, ARG1, ATP8B4, BPI, CALM1, CAMP, CAPG, CD24, CEACAM1, CEACAM6, CEACAM8, CHI3L1, CHIT1, CITED4, CKAP4, CLC, CLEC12A, CLINT1, COL17A1, COX7A2L, CPNE3, CRISP3, CYBB, DEFA3, EMB, ERG, FAR2, FCN1, GAPDH, GPI, GSN, GYS1, H1-0, HMGN1, HP, INHBA, IRF2BP2, LCN2, LDHA, LGALS3, LTA4H, LTF, LYZ, MMP8, MS4A3, MT-ATP6, MT-ATP8, MT-CO1, MT-CO2, MT-CO3, MT-CYB, MT-ND4, MTDH, NKG7, OLFM4, OLR1, PADI4, PFN1, PGLYRP1, PKM, PLAC8, PLBD1, RETN, RFLNB, RGCC, RNASE2, RNASE3, RPL23, RPL27, RPL31, RPL35A, RPL5, RPLP1, RPLP2, RPS13, RPS14, RPS24, RPS8, S100A8, SERPINB10, SPINT2, STOM, SUSD3, SVIP, SYNE1, TCN1, TPT1, TSPO, UGCG, VIM, VSTM1, YWHAH
Column: mmc2.xlsx-1J-Gene_Sets-SCHULTE6_z

Genes (97): ANXA2, CD3E, CD52, EEF1A1, EEF1B2, HLA-DPA1, HLA-DRA, IL32, IL7R, LDHB, MT-ATP6, MT-ATP8, MT-CO1, MT-CO2, MT-CO3, MT-CYB, MT-ND1, MT-ND2, MT-ND3, MT-ND4, MT-ND5, NAP1L1, NCOR2, NSA2, PTMA, RACK1, RPL10, RPL10A, RPL11, RPL12, RPL13, RPL13A, RPL14, RPL15, RPL18, RPL18A, RPL19, RPL21, RPL22, RPL23, RPL23A, RPL24, RPL26, RPL27, RPL27A, RPL29, RPL3, RPL30, RPL31, RPL32, RPL34, RPL35, RPL35A, RPL36, RPL37, RPL37A, RPL38, RPL39, RPL4, RPL5, RPL6, RPL7, RPL7A, RPL8, RPL9, RPLP0, RPLP1, RPLP2, RPS12, RPS13, RPS14, RPS15, RPS15A, RPS16, RPS17, RPS18, RPS19, RPS2, RPS20, RPS21, RPS23, RPS24, RPS25, RPS27, RPS27A, RPS28, RPS29, RPS3, RPS3A, RPS4X, RPS5, RPS6, RPS7, RPS8, RPSA, S100A10, TPT1
Column: mmc2.xlsx-1J-Gene_Sets-SCHULTE7_z

Genes (97): ABCA13, ALDH2, ANP32B, ANXA1, APP, ATP8B4, AZU1, BEX1, BPI, CANX, CD24, CEACAM6, CEACAM8, CTSG, DEFA1, DEFA1B, DEFA3, DEFA4, DUT, ELANE, ENO1, GAPDH, GPI, GSTP1, H1-0, H1-10, H2AZ2, H4C3, HDGF, HMGN2, IRF2BP2, LCN2, LTF, LYZ, MKI67, MMP8, MPO, MS4A3, MT-ATP6, MT-ATP8, MT-CO1, MT-CO2, MT-CO3, MT-CYB, MT-ND3, MT-ND4, MT-ND5, MTDH, NKG7, NUCB2, OLFM4, P4HB, PCNA, PPIA, PRTN3, PTMA, RETN, RGCC, RNASE2, RNASE3, RPL15, RPL23, RPL27, RPL31, RPL32, RPL37, RPL37A, RPL5, RPL6, RPL8, RPLP0, RPLP1, RPLP2, RPS12, RPS13, RPS17, RPS18, RPS19, RPS20, RPS23, RPS24, RPS28, RPS29, RPS4X, RPS6, RPS8, SLPI, SPN, STMN1, STOM, TCN1, TENT5A, TUBA1B, TUBB, UGCG, VAMP8, YWHAH
Column: mmc2.xlsx-1J-Gene_Sets-SCHULTE8_z

Genes (92): AIM2, ALPL, ANXA3, ARHGAP25, ARHGAP45, ARRDC3, C3AR1, C9orf72, CABYR, CAPG, CHI3L1, CLEC4D, CPNE1, CPPED1, CR1, DOCK5, DYSF, EEF1G, EMB, EPHB1, EPSTI1, ERV3-1, EXOC6, FCAR, GAPDH, GBP2, GBP3, GRINA, GSDMD, HFE, HK2, HNRNPC, IFI30, IFITM1, IL18R1, ITGAM, LY6E, MAPK14, MIIP, MS4A6A, MT-ATP6, MT-ATP8, MT-CO1, MT-CO2, MT-CO3, MT-ND1, MT-ND4, NAIP, NBPF14, NCOA4, NUCB1, OGA, OSBPL9, OSCAR, PARP14, PARP9, PFKFB2, PGD, PHOSPHO1, PLEKHG3, PLSCR1, PSTPIP2, RESF1, RNASET2, RNF10, RPL4, RUNX2, SDCBP, SEC14L1, SERF2, SERPINB1, SERPING1, SIGLEC14, SIRPB1, SMCHD1, SRPK1, ST8SIA4, STX11, STXBP2, TAP1, TLR4, TMSB10, TNFAIP2, TNFSF13B, TRIM22, TSPO, UBE2B, UGCG, VNN1, WSB1, XRN1, ZFP36L2
Column: mmc2.xlsx-1J-Gene_Sets-SEPSIS_C0_z

Genes (92): ACAA1, ADAM19, AGTRAP, ALPL, ANXA1, ANXA3, ARG1, BCL2A1, BST1, C19orf38, C1orf162, CA4, CALM1, CAPG, CD177, CD44, CDA, CDC123, CLEC12A, COLGALT1, CPNE1, CR1, CRISPLD2, CST7, CYSTM1, DHRS7, DYSF, EEF1A1, EMB, ENO1, FCAR, FCER1G, FES, FOLR3, FXYD5, GAPDH, GNG2, GSTO1, GYG1, H2AC6, H2BC12, H2BC12L, HAUS4, HK3, HMGB2, HPGD, HSPA1A, IDI1, JPT1, LILRA5, LILRA6, LYZ, MCEMP1, MGAM, MMP9, MS4A6A, MT-ATP6, MT-CO1, NLRC4, NQO2, NT5C3A, ORM1, PADI4, PGD, PGLYRP1, PIP4P2, PLBD1, PLP2, PPT1, PRDX6, PTTG1IP, PYGL, RABAC1, RGL4, S100A12, SAMSN1, SERPINB1, SH3BGRL, SIGLEC14, SNX3, SRPK1, STXBP2, TOB1, TP53I11, TSPAN2, TSPO, TUBA4A, TWF2, UBB, USB1, VIM, ZDHHC19
Column: mmc2.xlsx-1J-Gene_Sets-SEPSIS_C1_z

Genes (93): ADM, AIM2, ANKRD22, APOL6, ARLN, BST2, C3AR1, CASP1, CD177, CD274, CD74, CDK5RAP2, CST7, CYP1B1, DDX60, DHRS9, EPSTI1, FCER1G, FCGR1A, GBP1, GBP2, GBP3, GBP5, GIMAP4, GK, GRINA, GRN, HERC5, IFI16, IFI44L, IFI6, IFIH1, IFIT1, IFIT2, IFIT3, IFITM1, IL18R1, IL2RG, IRAK3, IRF2, IRF7, ISG15, LILRA5, LMNB1, LY6E, LY96, MCEMP1, METTL9, NFXL1, NLRC5, NMI, NPC2, NUCB1, OASL, PARP14, PARP9, PIK3AP1, PKM, PLSCR1, PSMB8, PSMB9, PSME1, PSME2, QPCT, RALB, RIGI, RNF213, RSAD2, S100A12, S100P, SAMD9L, SAMSN1, SERPING1, SIGLEC14, SIGLEC5, SNX20, SQOR, STAT1, STOM, STX11, TAP1, TIFA, TMEM140, TMSB10, TNFAIP6, TRAFD1, TRIM21, TRIM22, TXN, UBE2L6, UGCG, VAMP5, ZDHHC19
Column: mmc2.xlsx-1J-Gene_Sets-SEPSIS_C2_z

Genes (74): ANKLE1, APOA2, B3GALT1, BDH1, BEST1, BRF1, BTG2, CD3G, CLDN11, CMBL, CNTNAP3B, COL6A3, CXCL8, DNAJA3, DUSP1, EGR1, EPN1, EXOSC6, EYS, FAAP24, FBXL18, FKBP14, FNTA, FOS, FOSB, G0S2, GABRE, GDPGP1, GNE, GPR155, GSTM3, HACD3, HAUS2, HYAL4, IER2, INTU, ITIH5, ITPRIPL1, JUND, KLF2, LETM1, LPO, LRTOMT, MSH5, MTO1, NCMAP, NEGR1, NLRC3, PCSK5, PHLDB1, PLPP2, PPIL3, PPIL6, PRRG3, PTGS2, RDH13, RPS6KA5, SEPTIN4, SLC12A9, SMAD2, SMAGP, SPMIP5, TACC2, TCTN1, TIPE1, TNFRSF9, TRIM41, TUBA1C, WDR13, WTIP, YLPM1, ZBTB43, ZNF587, ZNF774
Column: mmc2.xlsx-1J-Gene_Sets-SEPSIS_C3_z

Genes (70): ABCC9, ACTR3B, ADAM32, ADAMTSL3, ANKLE1, ANKLE2, APOA2, ASTN2, ATP5F1A, AXL, B3GALT1, BDH1, C17orf75, CCDC144A, CDHR4, CFAP54, CHST6, CYP46A1, DHODH, DNAJC10, DPPA4, EBPL, FAM241A, FEM1A, FOXK1, FRK, GABPB2, GATAD1, HSPA4L, INTU, ITGA3, KLRD1, KYNU, LCLAT1, LRRK1, MIGA1, MIPOL1, MORC4, MTAP, MTRFR, NDUFV3, NEK9, P3H4, PCSK5, PDE4C, PEX26, PLEKHA5, PRRG3, RBMS2, RCN2, RNF125, RPAP2, SEPTIN4, SFT2D2, SLC25A16, SLC29A4, SZT2, TBC1D7, TBC1D8B, TFPI, TMEM106B, TMEM192, TRIM41, VPS53, WDPCP, YLPM1, ZNF605, ZNF793, ZNF8, ZNF844
Column: mmc2.xlsx-1J-Gene_Sets-SEPSIS_C4_z

Genes (97): ACADVL, ANXA1, ANXA2, APOBEC3C, ATP5MC3, CALR, CANX, CDC37, CERKL, CTSW, EDF1, EEF1A1, EEF1G, EEF2, EIF3F, EIF3L, EIF4A2, EMP3, GNLY, GPX4, HCST, HINT1, HMGN1, HNRNPA1, HSPA8, ID2, IL32, MT-ATP8, MT-ND5, NPM1, NUCLEOLIN, OST4, PCNP, PDIA3, PTMA, RAN, RPL10, RPL11, RPL12, RPL13, RPL13A, RPL14, RPL17, RPL18, RPL18A, RPL19, RPL23, RPL23A, RPL24, RPL26, RPL27, RPL27A, RPL29, RPL3, RPL31, RPL32, RPL34, RPL35A, RPL37A, RPL39, RPL4, RPL5, RPL6, RPL7, RPL7A, RPL8, RPL9, RPLP0, RPLP1, RPLP2, RPS10, RPS12, RPS13, RPS14, RPS15, RPS16, RPS17, RPS18, RPS19, RPS23, RPS24, RPS25, RPS26, RPS27, RPS27A, RPS28, RPS3, RPS3A, RPS6, RPS7, RPS8, SLC25A5, SRSF6, TOMM7, TRAF3IP3, UBB, UCP2
Column: mmc2.xlsx-1J-Gene_Sets-SEPSIS_C5_z

Genes (166): ABCA13, ABCB4, ADAM28, AFF3, AQP9, ASGR1, AZU1, BANK1, BCL11B, BCL2A1, BCL7A, BLK, BPI, BTNL8, C5AR1, CAMP, CCL5, CD160, CD19, CD1C, CD2, CD22, CD300C, CD300E, CD33, CD3D, CD3E, CD3G, CD4, CD40LG, CD5, CD68, CD7, CD72, CD79A, CD79B, CD86, CD8A, CD8B, CEACAM8, CEBPE, CHI3L1, CHIT1, CLC, CMTM2, COL19A1, CPNE5, CR2, CRISP3, CSF3R, CTSG, CTSW, CXCR1, CXCR2, CXCR5, CYBB, CYP4F3, DEFA1, DEFA1B, DEFA3, DEFA4, DERL3, DGAT2, DYNLT5, EBF1, ELANE, ENAM, EOMES, EPHB1, ERG, FCER2, FCGR2A, FCGR3B, FCN1, FCRL1, FCRL2, FCRL3, FCRL5, FCRL6, FCRLA, FFAR2, FGFBP2, FPR1, FPR2, GASK1B, GIMAP7, GNLY, GPR171, GZMA, GZMB, GZMH, GZMK, GZMM, HCAR2, HCAR3, HNMT, HSPA6, HTRA3, IFIT2, IGLL5, IL2RB, IL7R, ITK, KCNG1, KLRB1, KLRD1, KLRF1, LCK, LEF1, LILRB4, LRG1, LY86, MGAM, MMP25, MMP8, MPEG1, MPO, MS4A1, MS4A3, MS4A6A, MS4A7, MTMR11, MZB1, NIBAN3, NKG7, OLR1, P2RX5, PAX5, PGLYRP1, PHOSPHO1, PLEKHG1, PNOC, PRF1, PROK2, PRRT4, PRTN3, RALGPS2, RETN, RHEX, RNASE2, RNASE3, S1PR5, SCIMP, SEC11C, SERPINB10, SH2D1A, SH2D2A, SIRPG, SLC2A5, SLC38A11, SLC7A7, SNX22, SPIB, SPOCK2, STAP1, STEAP4, TCF7, TCL1A, TIGIT, TNFRSF10C, TNFRSF13C, TNFRSF17, TREM1, VNN2, VPREB3, ZNF385A
Column: mmc2.xlsx-1L-Deconvolution-NAME

Genes (1283): AARSD1, ABHD14B, ABL1, ACAA1, ACAN, ACE2, ACP5, ACP6, ACVRL1, ACY1, ADA, ADA2, ADAM15, ADAM22, ADAM23, ADAM8, ADAMTS13, ADAMTS15, ADAMTS16, ADAMTS8, ADCYAP1R1, ADGRB3, ADGRE2, ADGRE5, ADGRG1, ADGRG2, ADH4, ADM, AFP, AGER, AGR2, AGRN, AGRP, AGXT, AHCY, AHSP, AIF1, AIFM1, AK1, AKR1B1, AKR1C4, AKT1S1, ALCAM, ALDH1A1, ALDH3A1, ALPP, AMBN, AMBP, AMFR, AMIGO2, AMN, AMY2A, AMY2B, ANG, ANGPT1, ANGPT2, ANGPTL1, ANGPTL2, ANGPTL3, ANGPTL4, ANGPTL7, ANKRD54, ANPEP, ANXA10, ANXA11, ANXA3, ANXA4, AOC3, APBB1IP, APEX1, APLP1, APOH, APOM, APP, APRT, AREG, ARG1, ARHGAP1, ARHGAP25, ARHGEF12, ARSA, ARSB, ART3, ASAH2, ASGR1, ATG4A, ATOX1, ATP5IF1, ATP5PO, ATP6V1D, ATP6V1F, ATXN10, AXIN1, AXL, AZU1, B4GALT1, B4GAT1, BACH1, BAG3, BAG6, BAIAP2, BANK1, BAX, BCAM, BCAN, BCL2L11, BCR, BGN, BIN2, BLMH, BLVRB, BMP4, BMP6, BOC, BPIFB1, BRK1, BSG, BST1, BST2, BTC, BTN2A1, BTN3A2, C19orf12, C1QA, C1QTNF1, C2, C2CD2L, C4BPB, CA1, CA11, CA12, CA13, CA14, CA2, CA3, CA4, CA5A, CA6, CA9, CALB1, CALB2, CALCA, CALCOCO1, CANT1, CAPG, CARHSP1, CASP1, CASP10, CASP3, CASP8, CBLIF, CBLN4, CC2D1A, CCDC80, CCL11, CCL13, CCL14, CCL15, CCL16, CCL17, CCL18, CCL19, CCL2, CCL20, CCL21, CCL22, CCL23, CCL24, CCL25, CCL26, CCL27, CCL28, CCL3, CCL4, CCL5, CCL7, CCL8, CCN1, CCN2, CCN3, CCN4, CCN5, CCS, CD109, CD14, CD160, CD163, CD164, CD177, CD1C, CD200, CD200R1, CD207, CD209, CD22, CD244, CD27, CD274, CD276, CD28, CD2AP, CD300C, CD300E, CD300LF, CD300LG, CD302, CD33, CD34, CD38, CD4, CD40, CD40LG, CD46, CD48, CD5, CD55, CD58, CD59, CD6, CD63, CD69, CD70, CD74, CD79B, CD83, CD84, CD8A, CD93, CD99, CD99L2, CDC27, CDC37, CDCP1, CDH1, CDH15, CDH17, CDH2, CDH3, CDH5, CDH6, CDHR2, CDHR5, CDKN1A, CDKN2D, CDNF, CDON, CDSN, CEACAM1, CEACAM21, CEACAM5, CEACAM8, CEBPB, CELA3A, CEP20, CEP43, CEP85, CES1, CES2, CES3, CFC1, CGA, CGREF1, CHAC2, CHGB, CHI3L1, CHIT1, CHL1, CHMP1A, CHRDL1, CHRDL2, CIAPIN1, CKAP4, CLC, CLEC10A, CLEC11A, CLEC14A, CLEC1A, CLEC1B, CLEC4A, CLEC4C, CLEC4D, CLEC4G, CLEC5A, CLEC6A, CLEC7A, CLIP2, CLMP, CLPP, CLPS, CLSTN2, CLTA, CLUL1, CNDP1, CNPY4, CNST, CNTN1, CNTN2, CNTN3, CNTN4, CNTN5, CNTNAP2, COL18A1, COL1A1, COL4A1, COL6A3, COL9A1, COLEC12, COMP, COMT, CORO1A, COX5B, CPA1, CPA2, CPB1, CPE, CPM, CPPED1, CPVL, CPXM1, CR2, CRACR2A, CRADD, CREG1, CRELD2, CRH, CRHBP, CRIM1, CRIP2, CRIPTO, CRISP2, CRKL, CRLF1, CRNN, CRTAC1, CRTAM, CSF1, CSF2RA, CST3, CST5, CST6, CST7, CSTB, CTRB1, CTRC, CTSB, CTSC, CTSD, CTSF, CTSH, CTSL, CTSO, CTSS, CTSV, CTSZ, CX3CL1, CXADR, CXCL1, CXCL10, CXCL11, CXCL12, CXCL13, CXCL16, CXCL17, CXCL3, CXCL5, CXCL6, CXCL8, CXCL9, DAB2, DAG1, DAPP1, DARS1, DBI, DBNL, DCBLD2, DCN, DCTN1, DCTN2, DCTPP1, DCXR, DDAH1, DDC, DDR1, DECR1, DFFA, DIABLO, DKK1, DKK3, DKK4, DKKL1, DLK1, DLL1, DNAJA2, DNAJB1, DNER, DNMBP, DNPH1, DOK2, DPEP1, DPEP2, DPP10, DPP4, DPP6, DPP7, DPT, DPY30, DRAXIN, DRG2, DSC2, DSG2, DSG3, DSG4, DTX3, DUSP3, EBAG9, ECE1, EDA2R, EDAR, EDIL3, EFEMP1, EFNA1, EFNA4, EGF, EGFL7, EGFR, EGLN1, EIF4B, EIF4EBP1, EIF4G1, EIF5A, ELOA, ENAH, ENG, ENO1, ENO2, ENPP2, ENPP5, ENPP7, ENTPD2, ENTPD5, ENTPD6, EPCAM, EPHA1, EPHA2, EPHB4, EPHB6, EPS8L2, ERBB2, ERBB3, ERBB4, ERBIN, EREG, ERP44, ESAM, ESM1, EZR, F11R, F2R, F3, F7, F9, FABP1, FABP2, FABP4, FABP5, FABP6, FABP9, FADD, FAM3B, FAM3C, FAP, FAS, FASLG, FBP1, FCAR, FCER2, FCGR2A, FCGR2B, FCGR3B, FCN2, FCRL1, FCRL2, FCRL3, FCRL5, FCRL6, FCRLB, FEN1, FETUB, FGF19, FGF21, FGF23, FGF5, FGFBP1, FGFR2, FGR, FIS1, FKBP4, FKBP5, FKBP7, FLI1, FLRT2, FLT1, FLT3LG, FLT4, FMNL1, FOLR1, FOLR2, FOLR3, FOXO1, FOXO3, FRZB, FST, FSTL3, FUCA1, FURIN, FUS, FUT8, FXN, FYB1, GAL, GALNT10, GALNT2, GALNT3, GALNT7, GAS6, GBP2, GCNT1, GDF15, GDF2, GDNF, GFAP, GFER, GFRA1, GFRA2, GFRA3, GGH, GGT1, GGT5, GH1, GHRL, GKN1, GLB1, GLO1, GLOD4, GLRX, GMPR, GNE, GNLY, GOLM2, GOPC, GP1BA, GP2, GP6, GPA33, GPC1, GPC5, GPKOW, GPNMB, GPR37, GRAP2, GRN, GRPEL1, GSTA1, GSTA3, GUCA2A, GUSB, GYS1, GZMA, GZMB, GZMH, HAGH, HAO1, HARS1, HAVCR1, HAVCR2, HBEGF, HBQ1, HCLS1, HDGF, HEXIM1, HGF, HGS, HLA-DRA, HLA-E, HMBS, HMOX1, HMOX2, HNMT, HNRNPK, HPCAL1, HS3ST3B1, HS6ST1, HSD11B1, HSPA1A, HSPB1, HSPB6, HSPG2, HTRA2, HYAL1, HYOU1, ICA1, ICAM1, ICAM2, ICAM3, ICAM4, ICAM5, ICOSLG, IDS, IDUA, IFNG, IFNGR1, IFNGR2, IFNL1, IFNLR1, IGF1R, IGF2R, IGFBP1, IGFBP2, IGFBP3, IGFBP4, IGFBP6, IGFBP7, IGFBPL1, IGSF3, IGSF8, IKBKG, IL10RA, IL10RB, IL12B, IL12RB1, IL13RA1, IL15, IL15RA, IL16, IL17A, IL17C, IL17D, IL17RA, IL17RB, IL18, IL18BP, IL18R1, IL18RAP, IL19, IL1B, IL1R1, IL1R2, IL1RAP, IL1RN, IL22RA1, IL2RA, IL32, IL33R, IL34, IL36R, IL4R, IL5RA, IL6, IL6R, IL6ST, IL7, IL7R, ILKAP, IMPA1, ING1, INHBC, INPP1, INPPL1, IPCEF1, IQGAP2, IRAG2, IRAK1, IRAK4, ISLR2, ISM1, ITGA11, ITGA5, ITGA6, ITGAM, ITGAV, ITGB1, ITGB1BP1, ITGB1BP2, ITGB2, ITGB5, ITGB6, ITGB7, ITIH3, ITM2A, IVD, JAM2, JUN, KAZALD1, KDR, KEL, KIFBP, KIR2DL3, KIRREL2, KIT, KITLG, KLK1, KLK10, KLK11, KLK12, KLK13, KLK14, KLK4, KLK6, KLK8, KLRB1, KLRD1, KRT18, KRT19, KYAT1, KYNU, L1CAM, LACTB2, LAG3, LAIR1, LAIR2, LAMA4, LAMP2, LAMP3, LAP3, LAT, LAT2, LAYN, LBP, LBR, LCN2, LDLR, LEFTY2, LEP, LEPR, LGALS1, LGALS3, LGALS4, LGALS8, LGALS9, LGMN, LHB, LHPP, LIFR, LILRA2, LILRA5, LILRB1, LILRB2, LILRB4, LILRB5, LPCAT2, LPL, LPO, LRIG1, LRP1, LRP11, LRPAP1, LRRC25, LRRN1, LSP1, LTA, LTBP2, LTBP3, LTBR, LXN, LY6D, LY75, LY9, LY96, LYN, LYPD3, MAD1L1, MAEA, MANF, MANSC1, MAP2K6, MAP3K5, MAP4K5, MAPK9, MARCO, MASP1, MATN2, MATN3, MAVS, MAX, MB, MCAM, MCFD2, MDGA1, MDK, MEGF10, MEGF9, MEP1B, MEPE, MERTK, MESD, MET, METAP1D, METAP2, MFAP3, MFAP5, MFGE8, MGLL, MGMT, MIA, MIF, MILR1, MITD1, MLN, MME, MMP1, MMP10, MMP12, MMP13, MMP3, MMP7, MMP8, MMP9, MNDA, MOG, MPHOSPH8, MPI, MPIG6B, MPO, MSLN, MSMB, MSR1, MSRA, MSTN, MUC13, MVK, MYOC, MZB1, NAAA, NADK, NAMPT, NBL1, NBN, NCAM1, NCAM2, NCAN, NCF2, NCK2, NCR1, NCS1, NDRG1, NDUFS6, NECTIN2, NECTIN4, NEFL, NELL1, NELL2, NFATC1, NFKBIE, NID1, NID2, NME3, NMNAT1, NOMO1, NOS1, NOS3, NOTCH1, NOTCH3, NPDC1, NPM1, NPPB, NPPC, NPTX1, NPTXR, NPY, NRCAM, NRP1, NRP2, NSFL1C, NT5C3A, NT5E, NTF3, NTRK2, NTRK3, NUB1, NUCB2, NUDC, NUDT2, NUDT5, OBP2B, OGFR, OGN, OLR1, OMD, OMG, OPTC, OSCAR, OSM, OSMR, OXT, P4HB, PADI2, PADI4, PAEP, PAG1, PAM, PAMR1, PARK7, PARP1, PBLD, PCDH1, PCDH17, PCOLCE, PCSK9, PDCD1, PDCD1LG2, PDCD5, PDCD6, PDGFA, PDGFB, PDGFC, PDGFRA, PDGFRB, PDLIM7, PDP1, PEAR1, PEBP1, PECAM1, PFKFB2, PGF, PGLYRP1, PHOSPHO1, PI3, PIGR, PIK3AP1, PIK3IP1, PILRA, PILRB, PKLR, PLA2G10, PLA2G15, PLA2G1B, PLA2G2A, PLA2G4A, PLA2G7, PLAT, PLAU, PLAUR, PLIN1, PLIN3, PLPBP, PLTP, PLXNA4, PLXNB2, PLXNB3, PM20D1, PMVK, PNLIPRP2, PODXL, PODXL2, POLR2F, PON3, PPCDC, PPIB, PPME1, PPP1R12A, PPP1R2, PPP1R9B, PPP3R1, PPY, PQBP1, PRCP, PRDX1, PRDX3, PRDX5, PRDX6, PREB, PRELP, PRKAB1, PRKAR1A, PRKRA, PRL, PROC, PROK1, PRSS2, PRSS27, PRSS8, PRTG, PRTN3, PSG1, PSIP1, PSMD9, PSME1, PSME2, PSMG3, PSPN, PTGDS, PTH1R, PTN, PTPN1, PTPN6, PTPRF, PTPRM, PTPRN2, PTPRS, PTS, PTX3, PVALB, PVR, PXN, QDPR, QPCT, RAB37, RAB6A, RABGAP1L, RAD23B, RARRES2, RASSF2, RBKS, RBP2, RBP5, REG1A, REG1B, REG3A, REG4, RELT, REN, RET, RETN, RGMA, RGMB, RHOC, RIGI, RILP, RNASE3, RNASET2, RNF41, ROBO1, ROBO2, ROR1, RP2, RRM2, RRM2B, RSPO1, RSPO3, RTBDN, RTN4R, RUVBL1, RWDD1, S100A11, S100A12, S100A4, S100P, SAMD9L, SCAMP3, SCARA5, SCARB2, SCARF1, SCARF2, SCG2, SCG3, SCGB1A1, SCGB3A2, SCLY, SCP2, SCRN1, SDC1, SDC4, SELE, SELP, SELPLG, SEMA3F, SEMA4C, SEMA4D, SEMA7A, SEPTIN9, SERPINA11, SERPINA12, SERPINA9, SERPINB5, SERPINB6, SERPINB8, SERPINB9, SERPINE1, SETMAR, SEZ6L, SEZ6L2, SF3B4, SFRP1, SFTPA2, SFTPD, SH2B3, SH2D1A, SHMT1, SIAE, SIGLEC1, SIGLEC10, SIGLEC5, SIGLEC6, SIGLEC7, SIGLEC9, SIRPA, SIRPB1, SIRT2, SIT1, SKAP1, SKAP2, SLAMF6, SLAMF7, SLAMF8, SLC27A4, SLC39A14, SLITRK2, SLITRK6, SMAD5, SMOC1, SMOC2, SMPD1, SMPDL3A, SNAP23, SNAP29, SNCG, SNX9, SOD1, SOD2, SORCS2, SORD, SORT1, SOST, SPARC, SPARCL1, SPINK1, SPINK5, SPINK6, SPINT1, SPINT2, SPOCK1, SPON1, SPON2, SPP1, SPRY2, SRC, SRP14, SRPK2, SSC4D, SSC5D, ST3GAL1, ST6GAL1, STAMBP, STAT5B, STC1, STC2, STIP1, STK11, STX16, STX4, STX6, STX8, SUGT1, SULT1A1, SULT2A1, SUMF2, SUSD1, SUSD2, TACC3, TACSTD2, TAFA5, TANK, TARBP2, TBC1D17, TBC1D23, TBC1D5, TBCB, TBCC, TBL1X, TCL1A, TCN2, TDRKH, TEK, TFF1, TFF2, TFF3, TFPI, TFPI2, TFRC, TGFA, TGFB1, TGFBI, TGFBR2, TGFBR3, TGM2, THBD, THBS2, THBS4, THOP1, THPO, THY1, TIA1, TIE1, TIMD4, TIMP1, TIMP3, TIMP4, TINAGL1, TJAP1, TLR3, TMPRSS5, TMSB10, TNC, TNF, TNFRSF10A, TNFRSF10B, TNFRSF10C, TNFRSF11A, TNFRSF11B, TNFRSF12A, TNFRSF13B, TNFRSF14, TNFRSF19, TNFRSF1A, TNFRSF1B, TNFRSF21, TNFRSF4, TNFRSF6B, TNFRSF8, TNFRSF9, TNFSF10, TNFSF12, TNFSF13, TNFSF13B, TNFSF14, TNR, TNXB, TPMT, TPP1, TPSAB1, TRAF2, TREM2, TREML2, TRIAP1, TRIM21, TRIM5, TSHB, TST, TXLNA, TXNDC15, TXNDC5, TXNRD1, TYMP, TYRO3, UBAC1, ULBP2, UMOD, USO1, USP8, UXS1, VAMP5, VASN, VAT1, VCAM1, VCAN, VEGFA, VEGFC, VEGFD, VMO1, VNN2, VPS37A, VPS53, VSIG4, VSIR, VTA1, VWA1, VWC2, VWF, WARS1, WFDC12, WFDC2, WFIKKN1, WFIKKN2, WIF1, WNT9A, WWP2, XCL1, XG, XPNPEP2, YES1, YTHDF3, ZBTB16, ZBTB17
Column: mmc6.xlsx-5B-NMF1_Proteins-protein; mmc6.xlsx-5C-NMF2_Proteins-protein; mmc6.xlsx-5D-NMF3_Proteins-protein; mmc6.xlsx-5E-NMF4_Proteins-protein; mmc6.xlsx-5F-NMF5_Proteins-protein; and 10 more
Caption: cohort. We began by searching for protein markers of neutrophil NMF clusters (Figure 6A; **Table S5**)  Table S5. Proteomics, ligand-receptor analysis, and final logistic regression model, related to Figures 6, 7, and S5–S7

Paper: PMC9510054 (part 2 of 4)
